Paper: PMC3216248
Source: Rummagene, which extracts columns of genes from supplementary tables. Genes are given as human symbols even where the study used another organism, and not in the table's order.

Column: 1743-7075-8-76.nxml--Gene_symbol; 1743-7075-8-76.pdf-8-Gene_symbol
Caption: validate the microarray data by the use of real-time RT-PCR. As shown in Table **3**  qPCR and microarray gene expression analyses of liver tissueACADSBACSL3DRE1ESRRGFbxL20FbxL3FbxO32GCKGLUT8GPATGPD1HECTD2MTTPUSP10
Genes (9): ESRRG, USP10, HECTD2, MTTP, ACADSB, KLHL24, GCK, ACSL3, GPD1
